Paper: PMC7022421
Source: Rummagene, which extracts columns of genes from supplementary tables. Genes are given as human symbols even where the study used another organism, and not in the table's order.

Column: pharmaceutics-12-00082.nxml--Formulation
Caption: sieve. The sieved extrudate was stored in a brown glass bottle until further analysis. **Table 1**  Formulation compositions of solid dispersion (SD) powders (F1–F12)Mg(OH)2 (g)F1F2F3F4F5F6F7F8F9F10F11F12
Genes (10): F7 F5 F8 F2 F3 ATP5PF F10 F9 F12 F11
